Paper: PMC5696454
Source: Rummagene, which extracts columns of genes from supplementary tables. Genes are given as human symbols even where the study used another organism, and not in the table's order.

Column: bsr-37-bsr20170973.nxml--Gene
Caption: s. The specific primers used in the present study were designed and listed in **Table 1**  Primers used for the real-time PCRMMP-1MMP-2MMP-3MMP-9MMP-13TIMP-1TIMP-2GAPDH
Genes (6): GAPDH MMP13 MMP2 MMP3 MMP9 TIMP1
